Paper: PMC11530852
Gene lists read by software from the paper's tables and supplementary files (Rummagene). Names were converted to human gene symbols, whatever the organism studied; row order is not kept.

Column: mmc1.docx-2-Gene
Genes (61): ADA, ARTN, AXIN1, CASP8, CCL11, CCL19, CCL20, CCL23, CCL25, CCL28, CCL3, CCL4, CD244, CD40, CD5, CD6, CD8A, CDCP1, CSF1, CST5, CX3CL1, CXCL1, CXCL10, CXCL11, CXCL5, CXCL6, CXCL9, DNER, FGF19, GDNF, HGF, IL10, IL10RA, IL10RB, IL12B, IL13, IL17A, IL17C, IL18, IL2, IL20RA, IL2RB, IL4, IL5, IL6, IL7, KITLG, LIF, LIFR, MMP10, NRTN, OSM, SIRT2, SLAMF1, STAMBP, TNF, TNFRSF11B, TNFRSF9, TNFSF14, TSLP, VEGFA

Column: mmc1.docx-3-Unnamed_0
Genes (77): ADA, ARTN, AXIN1, CCL11, CCL13, CCL19, CCL2, CCL20, CCL23, CCL25, CCL28, CCL3, CCL4, CCL7, CCL8, CD244, CD274, CD40, CD5, CD6, CD8A, CDCP1, CSF1, CST5, CX3CL1, CXCL1, CXCL10, CXCL11, CXCL5, CXCL6, CXCL8, CXCL9, DNER, FGF19, GDNF, HGF, IFNG, IL10, IL10RA, IL10RB, IL12B, IL13, IL17A, IL17C, IL18, IL2, IL20RA, IL2RB, IL33, IL4, IL5, IL6, IL7, KITLG, LIF, LIFR, LTA, MMP10, NGF, NRTN, NTF3, OSM, S100A12, SIRT2, SLAMF1, STAMBP, SULT1A1, TGFA, TNF, TNFRSF11B, TNFRSF9, TNFSF10, TNFSF11, TNFSF12, TNFSF14, TSLP, VEGFA
